Paper: PMC12715422
Gene lists read by software from the paper's tables and supplementary files (Rummagene). Names were converted to human gene symbols, whatever the organism studied; row order is not kept.

Column: Table1.xlsx-Supplementary_Table_14-Unnamed_21
Genes (60): ANKRD55, ARAP2, ATG16L1, BLTP1, BRD7, BSN, C1orf141, CARD9, CCDC88B, CCL7, CCNY, CD40, CDC37, CDKAL1, COG6, DNMT3A, FCGR2A, GALC, GATA3, GMEB2, GPR35, GSDMB, HORMAD2, IL10, IL12RB2, IL18RAP, IL1R1, IL23R, INAVA, INPP5E, IRGM, JAK2, NKD1, NOD2, NOTCH1, NUPR1, PDE4A, PIGR, PLCG2, PRDM1, PSKH1, PUS10, PUSL1, RPH3A, SBNO2, SERBP1, SLC22A5, SLC35D1, SLC6A7, SMAD3, STAT3, STAT4, SYNGR1, THADA, TMED1, TNFSF15, TRAFD1, UBE2L3, ZMIZ1, ZNF365

Column: Table1.xlsx-Supplementary_Table_15-Unnamed_21
Genes (56): ABHD16B, ACAD10, ADCY7, ATG16L1, BRD7, BSN, C1orf141, CARD9, CCDC88B, CCL7, CDC37, CDKAL1, CREM, DNMT3A, FADS2, GPX4, HCN3, IL10, IL12RB2, IL18RAP, IL23R, IRGM, JAK2, LACC1, LRRK2, MAMSTR, NDFIP1, NKD1, NOD2, PDE4A, PRDM1, PTPN2, PTPN22, PUS10, RASGRP1, RPH3A, RPL37, SAG, SERBP1, SH2B1, SLC22A5, SLC35D1, SLC39A8, SMAD3, SP140, STAT3, SYNGR1, THADA, TNFSF15, TNFSF8, UBE2L3, ZFP36L1, ZMIZ1, ZNF365, ZNF423, ZPBP2

Column: Table1.xlsx-Supplementary_Table_16-Unnamed_21
Genes (37): AAMP, BCL2L11, BSN, CCRL2, COG6, DVL1, EMSY, FCGR2A, GATA3, GPR35, GPX6, IL10, IL17REL, IL23R, INAVA, IP6K3, IRF5, JAK2, MAML2, MAPK3, NKX2-3, NOTCH1, NXPE1, PDE4A, PRDM1, PUS10, RPH3A, RPL3, SLC26A3, SLC26A6, SLC6A7, SNAPC4, STAT4, TMCO4, TNFSF15, UBE2L3, ZPBP2

Column: Table1.xlsx-Supplementary_Table_17-Supplementary_Table_17_Genes_mapped_by_lead_SNPs_in_IBD
Genes (348): AAMP, ABHD16B, ACAD10, ACAP3, ACOXL, ACSL6, ADAD1, ADCY7, ADO, ALDH2, AMIGO3, AMT, ANKRD55, ANKRD65, AP1M2, APEH, APOBR, ARAP2, ARFRP1, ARIH2, ARPC2, ASCC2, ATG16L1, ATG4D, ATP2A1, ATP6V0A1, ATXN2, ATXN2L, AURKAIP1, BAD, BCL2L11, BLTP1, BRAP, BRD7, BSN, C19orf38, C1orf141, C3orf62, C6, C7, C9, CABP7, CACNA1S, CAMK2A, CAMKV, CAPN10, CARD6, CARD9, CAVIN1, CCDC116, CCDC71, CCDC88B, CCL11, CCL2, CCL7, CCNL2, CCNY, CCR6, CD19, CD28, CD40, CDC37, CDC42SE2, CDHR4, CDKAL1, CDKN2D, CELSR3, CENPT, CEP43, CES4A, CIMIP7, CLN3, COG6, COL7A1, CPTP, CREM, CSF2, CTCF, CUL2, CYLD, DAG1, DALRD3, DDX28, DLD, DNAI4, DNLZ, DNM2, DNMT3A, DUS2, DVL1, DYRK3, EBF1, EDC4, EGR2, EIF3C, EIF3CL, EMSY, ENTR1, ERAP2, ERBB2, ERRFI1, ESRRA, FCGR2A, FCGR2B, FCGR3A, FCMR, FDX2, FKBP2, FNDC11, FNIP1, GALC, GATA3, GMEB2, GMPPB, GPBAR1, GPR137, GPR35, GPR65, GPSM1, GPX1, GPX4, GRB7, GSDMA, GSDMB, HECTD4, HELZ2, HES5, HORMAD2, HSPA6, ICAM1, ICAM4, ICAM5, ICOSLG, IHO1, IKZF3, IL10, IL12B, IL12RB2, IL18R1, IL18RAP, IL19, IL1R1, IL1R2, IL23R, IL27, IL3, IL33R, ILF3, IMPDH2, INAVA, INKA1, INPP5E, INSL4, INSL6, INTS11, IP6K1, IP6K2, IRF1, IRGM, JAK2, KCNK4, KEAP1, KIF21B, KLHDC8B, KRI1, LAMB1, LAMB2, LAT, LIME1, LNPEP, LRRC36, LRRC3C, LRRK2, LY75, LY75-CD302, MAP3K8, MAPKAPK2, MAPKAPK5, MIEN1, MIER1, MMEL1, MON1A, MRPL20, MST1, MST1R, MTMR3, MUC19, MXRA8, NAA25, NAGLU, NCKIPSD, NCOA5, NDUFAF3, NFATC2IP, NFATC3, NICN1, NKD1, NKX2-3, NOD2, NOTCH1, NPIPB6, NPIPB7, NPIPB8, NPIPB9, NRN1L, NUPR1, NUTF2, ORMDL3, OTUD3, P4HA2, P4HTM, PARK7, PDE4A, PDLIM4, PER3, PEX13, PFKFB4, PGAP3, PHAF1, PIGR, PLA2G2E, PLCB3, PLCG2, PLCXD3, PLEKHH2, PMPCA, PNKD, PNMT, PPIL2, PPP1R14B, PRDM1, PRDX5, PRKAA1, PRKAR2A, PRXL2B, PSKH1, PTPN11, PTPN2, PUS10, PUSL1, QARS1, QRICH1, RABEP2, RANBP10, RAPGEF6, RAVER1, RBM5, RBM6, REDIC1, REL, REV3L, RHOA, RIMBP3C, RNASET2, RNF123, RNF186, RPH3A, RPL3, RPL37, RPL6, RPS6KA4, RTEL1, S1PR5, SAG, SANBR, SBK1, SBNO2, SDF2L1, SEC16A, SEMA3F, SERBP1, SGF29, SH2B1, SH2B3, SLC12A5, SLC16A10, SLC22A4, SLC22A5, SLC25A20, SLC26A3, SLC26A6, SLC2A13, SLC2A4RG, SLC35D1, SLC44A2, SLC60A2, SLC6A7, SLC9A4, SMAD3, SMARCA4, SMIM3, SNAPC4, SNX20, SPNS1, STARD3, STAT3, STAT4, STAT5A, STAT5B, STMN3, SULT1A1, SULT1A2, SYNGR1, TAGAP, TAS1R3, TCAP, TCTA, THADA, TMBIM1, TMED1, TMEM278, TMEM89, TNFRSF14, TNFRSF6B, TNFRSF9, TNFSF15, TNFSF8, TPD52L2, TRAF3IP2, TRAFD1, TRAIP, TRMT112, TSNAXIP1, TTC34, TUFM, TYK2, UBA7, UBE2J2, UBE2L3, UCN2, UQCR10, UQCRC1, USP19, USP4, UTS2, VEGFB, VWA1, WDR6, YDJC, ZBTB46, ZFP36L2, ZGLP1, ZGPAT, ZMAT5, ZMIZ1, ZNF300, ZNF365, ZPBP2

Column: Table1.xlsx-Supplementary_Table_17-Unnamed_2; Table1.xlsx-Supplementary_Table_17-Unnamed_3
Genes (347): AAMP, ABHD16B, ACAD10, ACAP3, ACOXL, ACSL6, ADAD1, ADCY7, ADO, ALDH2, AMIGO3, AMT, ANKRD55, ANKRD65, AP1M2, APEH, APOBR, ARAP2, ARFRP1, ARIH2, ARPC2, ASCC2, ATG16L1, ATG4D, ATP2A1, ATP6V0A1, ATXN2, ATXN2L, AURKAIP1, BAD, BCL2L11, BLTP1, BRAP, BRD7, BSN, C19orf38, C1orf141, C3orf62, C6, C7, C9, CABP7, CACNA1S, CAMK2A, CAMKV, CAPN10, CARD6, CARD9, CAVIN1, CCDC116, CCDC71, CCDC88B, CCL11, CCL2, CCL7, CCNL2, CCNY, CCR6, CD19, CD28, CD40, CDC37, CDC42SE2, CDHR4, CDKAL1, CDKN2D, CELSR3, CENPT, CEP43, CES4A, CIMIP7, CLN3, COG6, COL7A1, CPTP, CREM, CSF2, CTCF, CUL2, CYLD, DAG1, DALRD3, DDX28, DLD, DNAI4, DNLZ, DNM2, DNMT3A, DUS2, DVL1, DYRK3, EBF1, EDC4, EGR2, EIF3C, EIF3CL, EMSY, ENTR1, ERAP2, ERBB2, ERRFI1, ESRRA, FCGR2A, FCGR2B, FCGR3A, FCMR, FDX2, FKBP2, FNDC11, FNIP1, GALC, GATA3, GMEB2, GMPPB, GPBAR1, GPR137, GPR35, GPR65, GPSM1, GPX1, GPX4, GRB7, GSDMA, GSDMB, HECTD4, HELZ2, HES5, HORMAD2, HSPA6, ICAM1, ICAM4, ICAM5, ICOSLG, IHO1, IKZF3, IL10, IL12B, IL12RB2, IL18R1, IL18RAP, IL19, IL1R1, IL1R2, IL23R, IL27, IL3, IL33R, ILF3, IMPDH2, INAVA, INKA1, INPP5E, INSL4, INSL6, INTS11, IP6K1, IP6K2, IRF1, IRGM, JAK2, KCNK4, KEAP1, KIF21B, KLHDC8B, KRI1, LAMB1, LAMB2, LAT, LIME1, LNPEP, LRRC36, LRRC3C, LRRK2, LY75, LY75-CD302, MAP3K8, MAPKAPK2, MAPKAPK5, MIEN1, MIER1, MMEL1, MON1A, MRPL20, MST1, MST1R, MTMR3, MUC19, MXRA8, NAA25, NAGLU, NCKIPSD, NCOA5, NDUFAF3, NFATC2IP, NFATC3, NICN1, NKD1, NKX2-3, NOD2, NOTCH1, NPIPB6, NPIPB7, NPIPB8, NPIPB9, NRN1L, NUPR1, NUTF2, ORMDL3, OTUD3, P4HA2, P4HTM, PARK7, PDE4A, PDLIM4, PER3, PEX13, PFKFB4, PGAP3, PHAF1, PIGR, PLA2G2E, PLCB3, PLCG2, PLCXD3, PLEKHH2, PMPCA, PNKD, PNMT, PPIL2, PPP1R14B, PRDM1, PRDX5, PRKAA1, PRKAR2A, PRXL2B, PSKH1, PTPN11, PTPN2, PUS10, PUSL1, QRICH1, RABEP2, RANBP10, RAPGEF6, RAVER1, RBM5, RBM6, REDIC1, REL, REV3L, RHOA, RIMBP3C, RNASET2, RNF123, RNF186, RPH3A, RPL3, RPL37, RPL6, RPS6KA4, RTEL1, S1PR5, SAG, SANBR, SBK1, SBNO2, SDF2L1, SEC16A, SEMA3F, SERBP1, SGF29, SH2B1, SH2B3, SLC12A5, SLC16A10, SLC22A4, SLC22A5, SLC25A20, SLC26A3, SLC26A6, SLC2A13, SLC2A4RG, SLC35D1, SLC44A2, SLC60A2, SLC6A7, SLC9A4, SMAD3, SMARCA4, SMIM3, SNAPC4, SNX20, SPNS1, STARD3, STAT3, STAT4, STAT5A, STAT5B, STMN3, SULT1A1, SULT1A2, SYNGR1, TAGAP, TAS1R3, TCAP, TCTA, THADA, TMBIM1, TMED1, TMEM278, TMEM89, TNFRSF14, TNFRSF6B, TNFRSF9, TNFSF15, TNFSF8, TPD52L2, TRAF3IP2, TRAFD1, TRAIP, TRMT112, TSNAXIP1, TTC34, TUFM, TYK2, UBA7, UBE2J2, UBE2L3, UCN2, UQCR10, UQCRC1, USP19, USP4, UTS2, VEGFB, VWA1, WDR6, YDJC, ZBTB46, ZFP36L2, ZGLP1, ZGPAT, ZMAT5, ZMIZ1, ZNF300, ZNF365, ZPBP2

Column: Table1.xlsx-Supplementary_Table_18-Supplementary_Table_18_Genes_mapped_by_lead_SNPs_in_CD; Table1.xlsx-Supplementary_Table_18-Unnamed_2; Table1.xlsx-Supplementary_Table_18-Unnamed_3
Genes (257): ABHD16B, ACAD10, ACSL6, ADCY7, ADO, ALDH2, AMIGO3, AMT, AP1M2, AP4B1, APEH, APOBR, ARFRP1, ASH1L, ATG16L1, ATG4D, ATP2A1, ATXN2, ATXN2L, BAD, BANK1, BCL2L15, BRAP, BRD7, BSN, C1orf141, C3orf62, C6, CAMKV, CAMTA1, CARD6, CARD9, CAVIN1, CCDC116, CCDC122, CCDC88B, CCL11, CCL2, CCL7, CCL8, CCNY, CCR6, CD19, CDC37, CDC42SE2, CDHR4, CDKAL1, CDKN2D, CEP43, CIMIP7, CLK2, CLN3, CREM, CSF2, CUL2, CYLD, DAG1, DAP3, DCLRE1B, DGKD, DNAI4, DNLZ, DNMT3A, EGR2, EIF3C, EIF3CL, EMSY, ENTR1, ENTREP3, ERAP2, ESRRA, FADS1, FADS2, FDPS, FDX2, FGF21, FKBP2, FNIP1, FUT1, FUT2, GBA1, GMPPB, GON4L, GPR137, GPSM1, GPX1, GPX4, GRB7, GSDMB, HCN3, HECTD4, HIPK1, ICAM1, ICAM4, ICAM5, ICOSLG, IHO1, IKZF3, IL10, IL12B, IL12RB2, IL18R1, IL18RAP, IL19, IL23R, IL27, IL3, IL33R, ILF3, INKA1, INPP5E, INSL4, INSL6, IP6K1, IRF1, IRGM, IZUMO1, JAK2, KCNK4, KEAP1, KRI1, LACC1, LAMB2, LAT, LIME1, LNPEP, LRRC3C, LRRK2, MAGI3, MAMSTR, MAPKAPK5, MIER1, MON1A, MST1, MST1R, MSTO1, MUC19, NAA25, NDFIP1, NFATC2IP, NICN1, NKD1, NKX2-3, NOD2, NOTCH1, NPIPB6, NPIPB7, NPIPB8, NPIPB9, NTN5, NUPR1, OLFML3, ORMDL3, P4HA2, PDE4A, PDLIM4, PER3, PHTF1, PKLR, PLCB3, PLCXD3, PLEKHH2, PMPCA, POLR2E, PPIL2, PPP1R14B, PRDM1, PRDX5, PRKAA1, PTGER4, PTPN11, PTPN2, PTPN22, PUS10, QRICH1, RABEP2, RAPGEF6, RASGRP1, RASIP1, RAVER1, REDIC1, RHOA, RIMBP3C, RNASET2, RNF123, RPH3A, RPL3, RPL37, RPL6, RPS6KA4, RSBN1, RTEL1, RUSC1, S1PR5, SAG, SBK1, SBNO2, SCAMP3, SDF2L1, SEC16A, SERBP1, SGF29, SH2B1, SH2B3, SLC22A4, SLC22A5, SLC2A13, SLC2A4RG, SLC35D1, SLC39A8, SLC44A2, SLC9A4, SMAD3, SMIM3, SNAPC4, SNX20, SP110, SP140, SPNS1, STAT3, STMN3, SULT1A1, SULT1A2, SYNGR1, SYT11, TAGAP, TCTA, TENT4B, THADA, TNFRSF6B, TNFSF15, TNFSF8, TPD52L2, TRAFD1, TRAIP, TRMT112, TTC33, TUFM, TYK2, UBA7, UBE2L3, USP4, UTS2, VAMP3, VEGFB, YDJC, YY1AP1, ZBTB46, ZFP36L1, ZFP36L2, ZGLP1, ZGPAT, ZMIZ1, ZNF300, ZNF365, ZNF423, ZPBP2

Column: Table1.xlsx-Supplementary_Table_19-Supplementary_Table_19_Genes_mapped_by_lead_SNPs_in_UC
Genes (218): AAMP, ABHD16B, ACAP3, ACOXL, AMT, AMZ1, ANKRD65, AP1M2, APEH, APOBR, AQP12B, ARFRP1, ARIH2, ARPC2, ATG4D, ATP2A1, ATXN2L, AURKAIP1, BCL2L11, BOLA2B, BSN, C1orf141, C3orf62, CACNA1S, CAMK2A, CAPN10, CARD9, CCDC116, CCDC71, CCNL2, CCR1, CCR2, CCR3, CCR5, CCR9, CCRL2, CD28, CDC37, CDKN2D, CELSR3, CEP43, CIMIP7, CLN3, COG6, COL7A1, CORO1A, CPTP, DAG1, DALRD3, DLD, DNAI4, DNLZ, DVL1, EIF3C, EIF3CL, EMSY, ENTR1, ERBB2, ERRFI1, FBXW12, FCGR2A, FCGR2B, FCGR3A, FCGR3B, FDX2, FYCO1, GATA3, GDPD3, GNA12, GPBAR1, GPR35, GPSM1, GPX1, GPX5, GPX6, GRB7, GSDMB, HES5, HNF4A, HSPA6, ICAM4, ICAM5, ICOSLG, IHO1, IKZF3, IL10, IL12B, IL12RB2, IL17REL, IL19, IL23R, IL27, IMPDH2, INAVA, INPP5E, INSL4, INSL6, INTS11, IP6K2, IP6K3, IRF5, JAK2, KEAP1, KIF21B, KLHDC8B, KRI1, LAMB1, LAMB2, LIME1, LRRC2, LRRC3C, LTF, LZTFL1, MAML2, MAPK3, MIEN1, MIER1, MMEL1, MRPL20, MST1, MXRA8, NCKIPSD, NDUFAF3, NICN1, NKX2-3, NOTCH1, NPIPB6, NPIPB7, NPIPB8, NPIPB9, NUPR1, NXPE1, NXPE4, ORMDL3, OTUD3, P4HTM, PANK4, PARK7, PDE4A, PFKFB4, PGAP3, PIM3, PLA2G2E, PLCH2, PLCL1, PLXNB1, PMPCA, PNKD, PNMT, PPIL2, PRDM1, PRKAR2A, PRXL2B, PUS10, PUSL1, QARS1, QRICH1, RABEP2, RAVER1, REL, REXO2, RHOA, RIMBP3C, RNASET2, RNF123, RNF186, RPH3A, RPL3, RTEL1, S1PR5, SBK1, SCAND3, SDF2L1, SGF29, SH2B1, SLC25A20, SLC26A3, SLC26A6, SLC2A4RG, SLC35D1, SLC44A2, SLC6A7, SLX1A, SNAPC4, STAT4, STMN3, SULT1A1, SULT1A2, SULT1A3, SYNGR1, TAS1R3, TCTA, TMBIM1, TMCO4, TMEM278, TMEM89, TNFRSF14, TNFRSF6B, TNFRSF9, TNFSF15, TNPO3, TPD52L2, TTC34, TTLL8, TUFM, TYK2, UBE2J2, UBE2L3, UCN2, UQCRC1, USP19, USP4, WDR6, YDJC, ZBTB46, ZGLP1, ZGPAT, ZPBP2

Column: Table1.xlsx-Supplementary_Table_19-Unnamed_2; Table1.xlsx-Supplementary_Table_19-Unnamed_3
Genes (217): AAMP, ABHD16B, ACAP3, ACOXL, AMT, AMZ1, ANKRD65, AP1M2, APEH, APOBR, AQP12B, ARFRP1, ARIH2, ARPC2, ATG4D, ATP2A1, ATXN2L, AURKAIP1, BCL2L11, BOLA2B, BSN, C1orf141, C3orf62, CACNA1S, CAMK2A, CAPN10, CARD9, CCDC116, CCDC71, CCNL2, CCR1, CCR2, CCR3, CCR5, CCR9, CCRL2, CD28, CDC37, CDKN2D, CELSR3, CEP43, CIMIP7, CLN3, COG6, COL7A1, CORO1A, CPTP, DAG1, DALRD3, DLD, DNAI4, DNLZ, DVL1, EIF3C, EIF3CL, EMSY, ENTR1, ERBB2, ERRFI1, FBXW12, FCGR2A, FCGR2B, FCGR3A, FCGR3B, FDX2, FYCO1, GATA3, GDPD3, GNA12, GPBAR1, GPR35, GPSM1, GPX1, GPX5, GPX6, GRB7, GSDMB, HES5, HNF4A, HSPA6, ICAM4, ICAM5, ICOSLG, IHO1, IKZF3, IL10, IL12B, IL12RB2, IL17REL, IL19, IL23R, IL27, IMPDH2, INAVA, INPP5E, INSL4, INSL6, INTS11, IP6K2, IP6K3, IRF5, JAK2, KEAP1, KIF21B, KLHDC8B, KRI1, LAMB1, LAMB2, LIME1, LRRC2, LRRC3C, LTF, LZTFL1, MAML2, MAPK3, MIEN1, MIER1, MMEL1, MRPL20, MST1, MXRA8, NCKIPSD, NDUFAF3, NICN1, NKX2-3, NOTCH1, NPIPB6, NPIPB7, NPIPB8, NPIPB9, NUPR1, NXPE1, NXPE4, ORMDL3, OTUD3, P4HTM, PANK4, PARK7, PDE4A, PFKFB4, PGAP3, PIM3, PLA2G2E, PLCH2, PLCL1, PLXNB1, PMPCA, PNKD, PNMT, PPIL2, PRDM1, PRKAR2A, PRXL2B, PUS10, PUSL1, QRICH1, RABEP2, RAVER1, REL, REXO2, RHOA, RIMBP3C, RNASET2, RNF123, RNF186, RPH3A, RPL3, RTEL1, S1PR5, SBK1, SCAND3, SDF2L1, SGF29, SH2B1, SLC25A20, SLC26A3, SLC26A6, SLC2A4RG, SLC35D1, SLC44A2, SLC6A7, SLX1A, SNAPC4, STAT4, STMN3, SULT1A1, SULT1A2, SULT1A3, SYNGR1, TAS1R3, TCTA, TMBIM1, TMCO4, TMEM278, TMEM89, TNFRSF14, TNFRSF6B, TNFRSF9, TNFSF15, TNPO3, TPD52L2, TTC34, TTLL8, TUFM, TYK2, UBE2J2, UBE2L3, UCN2, UQCRC1, USP19, USP4, WDR6, YDJC, ZBTB46, ZGLP1, ZGPAT, ZPBP2
